Paper: PMC12217074
Gene lists read by software from the paper's tables and supplementary files (Rummagene). Names were converted to human gene symbols, whatever the organism studied; row order is not kept.

Column: 41598_2025_Article_8036.nxml-Table_3-Gene; 41598_2025_8036_MOESM1_ESM.pdf-0-Gene; 41598_2025_8036_MOESM1_ESM.pdf-138-Unnamed_1; 41598_2025_8036_MOESM1_ESM.pdf-139-Gene
Genes (24): MLLT11 CST7 FAT1 TNFRSF4 ANO1 BIRC3 CASP4 MVP CCND1 YAP1 CD274 ISG15 CYB5A SEPTIN1 CDK11A CDK11B SOX8 ATM FADD LRP1B BIRC2 LY75 DVL1 GHR

Column: 41598_2025_8036_MOESM1_ESM.pdf-149-Marker; 41598_2025_8036_MOESM1_ESM.pdf-150-Marker
Genes (23): CDK11A CASP4 TNFRSF4 LY75 LRP1B BIRC2 CD274 ANO1 ATM ISG15 YAP1 CYB5A GHR FAT1 CDK11B MVP DVL1 BIRC3 CCND1 MLLT11 FADD CST7 SOX8
